Gene lists read by software from the paper's tables and supplementary files (Rummagene). Names were converted to human gene symbols, whatever the organism studied; row order is not kept.

Genes (12): METTL15, PDE4B, ATP10B, SLC23A2, PKP2, FOXP2, IZUMO1, GNAI2, EPHX2, MAGI2, SHTN1, IL1RAP
Column: 41598_2024_74754_MOESM1_ESM.docx-0-Gene

Paper: PMC11484857
